Paper: PMC10756545 (part 5 of 5)
Gene lists read by software from the paper's tables and supplementary files (Rummagene). Names were converted to human gene symbols, whatever the organism studied; row order is not kept.

Column: pone.0296454.s002.xlsx-9_Cell_cycle_genes-Genes
Genes (2029): DSCC1, HORMAD1, DBF4B, CLASP1, BTG4, MRGBP, PRKCA, FGF10, UHRF1, NEK3, PPP3CA, BEX2, TGFB1, SEPTIN2, ANAPC2, SOX2, PRPF19, POC5, KANK2, MOV10L1, CTBP1, LIG1, PPP2CA, MARVELD1, GIT1, TSC2, AIF1, KLLN, YWHAG, NABP2, STN1, POLE, KCTD11, RACGAP1, MLH1, ANAPC7, STMN1, SND1, LPIN2, MISP, PSMB8, PLK3, SPDYE18, ATP2B4, SPDYE6, WAPL, GBF1, HLA-G, SMC1A, TTC19, DIS3L2, SGO2, PSMB10, PRKCD, AURKB, TRIM36, PMF1, VCP, TERF2, TXNL4A, TUBGCP3, CHTF8, PPP1CC, EREG, SYCP3, RB1CC1, MAEA, CEP57, FIGN, ZPR1, RBBP7, SDE2, CAPN3, BMP7, RBBP8, SPDYE17, ERCC4, TM4SF5, ZMPSTE24, MAD1L1, TMEM8B, CDC14B, KIZ, RTEL1, CRLF3, EID1, H2AC18, ECT2, RFC5, SMC5, SUN1, AICDA, PSMA7, NAE1, SPATA22, ANKLE2, PRMT2, SRPK1, ESCO1, RBM38, H2AC6, PRR5, POLR2D, TUBB3, TUBGCP4, APC, SFN, UBB, CENPL, PBK, CSNK2A1, EDNRA, REC114, LIMK2, NR2E1, VPS4A, TAL1, SMIM22, CYP26B1, IQGAP2, CCNY, ARID2, MIS18A, TDRD9, ATF2, CDK5RAP3, ANGEL2, RCC1, ECRG4, TSC1, TACC2, PPP1R35, FZR1, RPS15A, TNFAIP3, GOLGA8B, TAS1R2, P3H4, CCN2, MEIKIN, PSMD5, KLK10, TMEM67, TRIM35, CASP3, CDKL4, MSH5, NPAT, GIGYF2, BCL7C, MAX, TERB2, GINS3, NBN, ITGB1, TRRAP, PYHIN1, ABRAXAS1, RAD18, AZI2, ZW10, KLHDC8B, TUBGCP5, LEP, MYH9, AHR, BROX, PSMA8, BRINP1, H2BC4, ANLN, SPDYE8, NUP62, PPM1D, UBE2D1, SEPTIN7, MLH3, BMP4, EXOC6B, C10orf90, GORASP1, INO80D, TLK1, NOP10, MASTL, MICAL3, VCPIP1, MAP1S, MCRS1, SMARCC1, WAC, EMD, CSPP1, TSPYL2, RAD54L, YTHDC2, CENPC, EPC2, ZBTB17, RAB2A, CCP110, ROCK2, PPP2R2A, RAB11FIP4, SCRIB, SIPA1, CLIP1, ANKRD31, CIAO1, PSMD14, SPIN1, WRN, CCNQ, MEAF6, SYCE1L, DNA2, MCM5, SMPD3, COP1, CHMP7, TACC3, MZT2B, MYBBP1A, RAB35, KIF3B, CUL3, AXIN2, BORA, GADD45GIP1, KDM8, AAAS, TRIM21, PPP2R5E, NUF2, VRK2, TSG101, RHOA, KLF11, SMARCD3, RPS27, CDK5R1, AUNIP, CDC16, CAMSAP3, IQGAP3, RFC2, CTCF, NSL1, CIAO2A, NUP88, ORC5, INTS3, DCDC1, POLR2G, ANAPC10, ZFYVE19, TFPT, NEK1, HEXIM1, NEK6, XRCC2, UBC, AKT3, RPS6KB1, HFM1, PIM1, ZNF268, CHORDC1, ACTR2, PLK5, DYNLT1, POLD3, NUP43, MEI1, EIF4EBP1, TDRD12, ABCB1, NAT10, E2F2, HTT, SPDYE12, PPP2R5D, NANOS3, DMTF1, CCNA1, CHD3, PHGDH, SPAG5, TUBA3E, PSMC1, JADE2, FEM1B, BAK1, MYB, ASCL1, PCLAF, CDK6, PUM1, FAM9C, DDX3X, PSMG2, PRKCB, RFWD3, PRKDC, SHCBP1L, CDK7, SMC2, CHMP4C, UBE2L3, MAP3K11, GTPBP4, KIF15, COPS5, M1AP, NCAPD3, TMEM250, MAD2L2, CDK3, SET, NANOGP8, CDC23, FOXE3, MAPK6, TEX11, WNT10B, NUP160, RIF1, HACE1, JADE3, PDGFB, ATRX, PSMD9, CSNK2A2, RNF212, APBB2, ATAD5, SPDYE21, CDK9, JUNB, FANCD2, TTYH1, E2F7, TPR, CYLD, ERCC6, SUV39H1, SYCP2L, GEM, BUB3, CCNO, TAOK3, ZWILCH, FSD1, PTPRC, RAB8A, GPR132, CCNE1, MBIP, LLGL1, UBE2I, SPDYA, EIF4E, UVRAG, RUNX3, HNRNPU, E2F6, RARA, NACC2, LMNB1, NUP205, RMI2, PSMC2, ERCC6L, CHMP1B, MBLAC1, LIN54, POLR2J, CDT1, LEMD2, CEP295NL, POLD2, PSMA3, CNTROB, DDRGK1, LIN52, CDK13, IKZF1, USP17L2, HOXC9, TXNIP, H2BC17, PSMB3, FBXL18, ORC6, STOX1, GML, CDKL2, ESCO2, PPP2R1A, CDCA8, XPC, CHAMP1, KLHL9, FBXW5, CEP97, IL10, SPRY1, KASH5, DTX3L, DYNC1I2, LATS2, ZZZ3, MYH10, CDK10, B9D2, LCMT1, HECW2, SBDS, ASPM, PHOX2B, BECN1, LIF, CENPI, RAD51D, PSMC4, CROCC, PKIA, MPLKIP, SPOUT1, GADD45B, HERC2, VASH1, NCOR1, POLR2B, TPD52L1, ORC3, SENP5, CCNE2, GTF2H1, TTI1, CCNI, CECR2, SEC13, H2AB1, MECP2, AURKA, PPP5C, NUP133, H2BC15, TMPO, NUBP1, POLDIP2, PSMD13, KIF4B, TEX14, SPAST, PLCG2, PPP2R5C, HAUS2, AKT2, VRK1, CDK15, LIN37, SEPTIN9, RXFP3, TUBA1C, PRP4K, TUBA4B, DIDO1, RPL26, AVEN, ARID1A, PTEN, DDIAS, E2F8, CENPS, MAPRE3, PNPT1, IER3, ANAPC4, GOLGA8S, POLE4, BTC, POLD4, SNX9, RNF2, ING2, RBL1, DLG1, RHOU, YTHDF2, CCNB3, HRAS, SACK1D, CEP43, NDP, TNPO1, PPP1R1C, NUPR1, KAT5, MCM8, PTPN11, PARD6G, GPR15LG, RGS2, CHMP1A, PRDM5, TFDP2, CCL2, CDC34, H3C15, CETN1, NDC1, CCNG1, CHMP4B, GADD45G, ANK3, PIWIL3, YWHAH, ZNF503, CDC25B, REC8, USP26, WBP2NL, EXOC4, HIPK2, CNPPD1, LIPA, RTKN, CDK2AP2, AURKC, CYP27B1, TEX12, TUBA3D, PRNP, PLEC, XPO1, MAPK13, NUP37, THAP1, DMRTC2, ACVR1, CUL9, APP, TUBA8, RAD21L1, H2BC14, HPGD, CDC5L, EPB41L2, CTDSP2, KIF22, CALR, YY1, TRIM39, NOLC1, OVOL1, CCND1, PLK4, PSMB4, NEUROG1, KNL1, ALKBH4, GAK, IQGAP1, MNS1, NME6, CPAP, TOP6BL, RPRD1B, TTC28, TLK2, INIP, DNM2, TRNP1, TUBA4A, NDE1, POLR2F, MKI67, E2F4, OBSL1, ANKLE1, CDC25A, NUP58, BCL2, PDS5A, MAPK12, ANKRD28, RPA1, BRD7, PKN2, TINF2, HECA, MRNIP, RAB6C, BCL7A, ZNF324, RGS14, NES, BTN2A2, HSF2BP, MNT, CEP70, NFRKB, ANKFN1, SERTAD1, GJC2, TGFB2, SEH1L, ANAPC1, TGFBR1, SH3GLB1, EGFR, INCENP, UFL1, FLCN, HDAC8, SPHK1, EP300, CRY1, DDX39B, FBXW11, CDC14C, MEIOC, SENP6, TOPBP1, UCHL5, RIDA, CCNB1IP1, BOD1, SSNA1, NME7, SLF2, ACTR3, INO80B, SIRT1, WNT5A, ESRRB, PLSCR1, STRADA, ARL2, TAF1L, SPDYE11, EXOC2, FANCI, RCC2, NKX3-1, DBF4, NUDT16, DPF2, GORASP2, SIRT7, DHCR24, SEM1, CCNDBP1, SLC2A8, EIF4G2, SKA3, TLE6, PPP1R13B, CALM3, PHF10, GIPC1, TUBGCP6, SRA1, UBA52, LSM11, CDK8, DEUP1, H2BC13, CDCA5, BABAM1, RAB1B, RIOK3, TXLNG, USP39, CXCR5, FGF2, RAD9B, CSNK2B, ZSCAN21, PAGR1, TENT4A, USP44, TRIM37, CITED2, PSME4, PPM1G, HCFC1, RNASEH2B, MZT1, TENT5B, H3-3A, NINL, LIG4, PDE3A, CD2AP, TAF10, NUSAP1, BCL2L1, LRP5, POM121C, OOEP, PKHD1, HERC5, RUVBL1, SMC1B, FGF8, STK33, SAPCD2, SLF1, CTNNB1, CDK18, MND1, STAT3, ESX1, TREX1, MUC1, FBXO4, CDK5RAP1, TMEM14B, RMI1, CREBL2, KLHL42, NAA60, IFFO1, RBL2, CASP2, DR1, SKA2, CDK19, NUMA1, WEE1, SLC6A4, PHF8, BOLL, SPC25, FZD3, CENPN, CASP8AP2, CUZD1, UBE2N, BARD1, YY1AP1, CEP164, BTRC, PTGS2, PROX1, NEDD1, MTBP, TBCD, PSMB7, BCCIP, CEP135, SMARCA5, MACROH2A1, H2AC4, RAD1, PML, DMC1, ARL3, PARD6B, FANCA, CUL7, USP22, TEN1, TUBB6, PAFAH1B1, SEPTIN11, GJA1, DCTN1, SPAG8, RFPL1, CDCA2, ZNRD2, ERH, DDR2, TRIM75, XIAP, RIOK2, ID3, PDGFRB, TAF6, TET2, LIG3, NTMT1, CCDC61, ECD, HTRA2, ACTR8, CYP1A1, C6orf89, PABIR1, TUBE1, USO1, MAPK1, RRM1, MAD2L1, PSMD8, PIN1, FIRRM, TUBA1B, DYNLL2, SVIL, STAG3, CALM2, RNF167, BMAL1, MYO16, CDK4, KHDRBS1, PPP2R1B, KIF18B, CSNK1A1, SPIRE1, KAT2B, THOC1, CENPX, KIF4A, CENPW, SRC, SYNE1, TTI2, MAPK3, CABLES1, ENTR1, PRDM7, RAD50, AVPI1, RAB11FIP3, CEP78, E2F1, CEP290, PINX1, MYC, LZTS2, DUSP1, IK, DUSP3, RNF8, USP33, CDK2AP1, MDC1, CUL2, CDC26, ZNF16, STIL, SLC16A1, INHA, KLHL18, NPM2, CACUL1, SYCP1, BRINP3, FES, CINP, EPGN, H2BC5, KIF14, WASHC5, PRR19, BCAT1, RAD51C, AKAP9, APEX2, MYOCD, TP53I13, NCAPH2, ZBTB49, PHF20, BCL7B, TRIM71, HEPACAM2, FAP, PIAS4, ADAM17, USP28, CETN3, FGFR2, RANGAP1, NAA50, INO80, NDC80, KAT7, MAPK4, TDRD1, EXO1, CUL1, RABGAP1, HASPIN, PPP2R3B, TOP1, TDRKH, TRIM32, H2BC21, NCAPH, STRA8, LMLN, SGF29, BAX, ADCYAP1, NUP93, TADA3, AMBRA1, CCNC, NEK10, ROPN1B, PTTG1, UHMK1, TK1, CEP85, GAR1, C1orf146, CEP120, RRP8, NIPBL, INCA1, PARD6A, HSPA1B, PSME1, GOLGA8F, KLHL21, H2BC12, PTTG2, SEPTIN10, KIAA0753, BIRC2, PHLDA1, ATM, ANXA1, HEXIM2, TBCE, KIF18A, NOP53, ACTB, BRME1, MLF1, ARAP1, ZNF655, MMS19, LATS1, RTTN, GPSM1, GPNMB, PSMD7, SPECC1L, IPO7, SPDYE15, CDCA3, CKAP2, CTDNEP1, CDK5R2, CCND3, KIF2A, SPDYE14, STEAP3, MEPCE, POLR2I, CEP152, RBM7, EXD1, CDC123, HMG20B, TAOK1, NUP85, MIS12, HJURP, PPP2CB, MSX1, BIRC5, SLC25A31, POLR2H, STARD9, NPM1, ARF1, INHBA, DNMT3L, TAF1, CLTA, CDC20, PER2, KAT2A, APPL2, AHCTF1, HAUS1, PSMA2, CDKN1A, KLHDC3, CDK5RAP2, ANXA11, GSPT2, SOX15, PSRC1, SUN2, HINFP, CHAF1A, EML4, CPSF3, KPNB1, SNX33, IHO1, SEPTIN6, EVI2B, CENPM, PCNP, PTCH1, E4F1, SMC6, RAD51, SHQ1, NUP98, PARP9, GATA3, KIF20B, APPL1, H2AC14, MOS, TOM1L1, ACTR5, SEPTIN8, APBB1, POLA1, TUBB1, FOXO4, ANAPC11, RFC1, PSMD2, SPATA17, PSMB5, PRCC, ANAPC16, SIRT2, CDKL3, UBE2V2, LLGL2, ANKK1, BMP2, SYF2, POLR2E, CALM1, TFDP3, RPS6KA1, CTDP1, RPS6KA2, PAF1, MOK, LILRB1, CC2D1B, MX2, SGSM3, OSGIN2, AFAP1L2, BAP1, ABRAXAS2, HUS1B, POLD1, PBX1, PPP6R3, ATR, RRM2B, BAZ1B, PELO, EME1, CDKL1, PRICKLE1, GPER1, MAP4, TOP3B, XRCC3, CCNT1, TUBD1, GMNN, FOXA1, CDC37, EIF2AK4, SPDYE4, SMARCAD1, CDKN1C, MEN1, TGM1, PCNA, SPIRE2, IGF1, ACTR1A, CDKN3, MRPL41, HSPA2, PPP2R5B, PPP2R2D, DCLRE1A, THAP5, HAUS8, PRAP1, GAS1, RAD21, NUPR2, RPTOR, ENKD1, SUV39H2, PRC1, CGRRF1, TRIOBP, SLC25A5, TPRA1, H2AC20, GEN1, PTPRK, BUB1B, VPS4B, RAD23A, CCNJ, IFNW1, KCNH5, STK11, PIF1, CDK12, MAEL, KMT5A, WRAP53, MSH4, HSP90AA1, ASAH2, HORMAD2, H4C1, PIK3C3, TUBGCP2, CENPU, RANBP2, TUBB8B, JUN, SH2B1, CAMK1, PSMD6, RPS6, NUGGC, RGCC, CRNN, CCNL2, CCDC69, SFI1, SGO1, AGO4, SIAH2, CCNK, TEX15, PRKAR2B, USP19, SAC3D1, UBXN2B, SOX9, RAD51AP1, NEDD9, OFD1, CCNG2, EML1, PSMB9, CDK1, CDC25C, CCDC124, MBTD1, FBXL7, DONSON, ZNRF4, SPDYE16, FBXO6, TARDBP, DCTN2, ACD, TAF2, KIF2B, NPR2, BUB1, SLC26A8, IPO5, UIMC1, NEK7, FOSL1, EXOC6, H1-8, DNMT3A, CDC73, PSME3, SPIN2A, LSM14A, PUM2, CUL4B, PSMB6, FBXO5, MDM2, FAM107A, TNKS, STK10, HDAC3, PIWIL1, CDK5, MCMBP, CTCFL, CKS1B, ALMS1, BANP, MRE11, KIF23, PPME1, H2BC3, CDC45, GNAI2, PIM3, ZNF703, SPDYE9, MCMDC2, ANKRD53, RALB, FOXM1, CKS2, PTPN6, NCAPD2, CENPF, ITGB3BP, GNAI1, RCBTB1, SMARCD1, H2AX, CDC6, ARHGEF10, JUND, CCDC102B, SDCBP, CCNA2, SMOC2, CFL1, SYCE1, E2F3, KIFC1, MSX2, CIT, TESMIN, SMARCA4, JTB, BLM, SPDL1, BIN3, FBXO31, GOLGA2, FOXN3, PAK4, DCUN1D3, ROCK1, BRDT, BIRC3, CCAR1, PLK1, RAD9A, SPO11, RBX1, UBE2A, PSMD11, CNTD1, MSH2, INO80C, TUBB2B, GTSE1, MAGEA4, SETDB2, HELLS, POLE3, DSN1, TRIP13, NASP, CRADD, EPS8, HMGA2, GATA6, CLTCL1, LZTS1, USP8, ANAPC5, SIAH1, C2CD3, SPDYC, CDK17, GNAI3, CHMP5, CD28, LIN9, KIF11, SASS6, WRAP73, MAPRE2, CLTC, CENPK, TP53BP1, RSPH1, BIN1, CGREF1, NAA10, PARP3, PSMB2, TENT4B, INTS7, SKIL, PCID2, LPIN1, NDEL1, DRD2, METTL13, MEI4, CCNI2, ODF2, PIDD1, PHF13, CCNT2, HAUS5, DMRT1, KIF25, SRPK2, PAX6, ANAPC15, FHL1, BTBD18, ACVR1B, DDX11, DDB1, SPC24, PKD1, BRCA2, TTK, MORF4L1, RALA, TMOD3, POLR2C, KLF4, FAM9B, SCAND3, BTG1, SLC39A5, EME2, EXOC1, RPS27A, PSMD3, RHOB, ING3, LEMD3, UBE2E2, ZFP36L2, PARD3B, MCM2, DHFR, DYRK1A, MAP3K8, ORC1, PTPN3, MDM4, CHMP3, NEK11, SPDYE1, PTP4A1, GPSM2, INSR, PSMB11, SMARCB1, CHMP2B, LSM10, NUP155, BRINP2, PSMA1, TRAPPC12, DUX4, PPP1R9B, IGF1R, BLZF1, NABP1, USP2, PRIM1, CIAO2B, PSMF1, ASNS, NF2, ZCWPW1, WDR62, HDAC1, TBX2, INSM2, FKBPL, MAP2K6, PLK2, CDK11B, EPB41, TIPRL, TERF1, LRP6, ING1, LPIN3, AKT1, NLE1, RNF168, SPDYE10, MELK, PLCB1, DACH1, WNT4, TTL, CLSPN, NR4A1, CEP126, BIRC7, ZNF385A, CDC14A, LFNG, BIRC6, CABLES2, E2F5, KNTC1, HSPA8, USP47, LGMN, MCM6, MYBL1, FAM9A, EIF4G1, PAXIP1, AKAP8, CEP55, BCR, SRSF5, H3-4, SFRP1, CSNK1D, CHEK1, PKD2, TP53BP2, SLX4, NUP153, ORC2, TTBK1, SKP1, GADD45A, DCTN3, LOC100533997, UBA3, REEP4, TOP3A, DCTN6, UNC119, EXOC3, NUP54, MEIOB, USP3, WIZ, LRRCC1, NHP2, POC1B, RANBP1, SPIN2B, TXNL4B, HGF, CDKN2B, SYCE2, NEK9, CHTF18, CDKL5, HMCN1, WDHD1, DDIT3, PRPF40A, CHMP4A, CDK16, UPF1, CKAP5, STAT5B, RPS6KA3, SMC4, HAUS4, NOX5, EVI5, KMT2E, CDKN2C, TP53, YWHAB, MAPRE1, OPN1MW, PPP1CA, GFI1, BRCC3, DMAP1, REEP3, HAUS3, PSMD1, ESPL1, SKP2, NPPC, JAK2, BAG6, FOXC1, INSM1, ABL1, RINT1, ETAA1, YWHAQ, DYNC1LI2, GLI1, TOP2A, USH1C, RFC3, MECOM, NEK2, RB1, TUBA1A, CDKN2A, PSMD10, PRR11, GAS2, SEPTIN14, WTAP, INS, HSF1, NEK4, RAD51B, PIWIL2, EP400, H2BC9, DYNC1H1, FOXJ2, NSD2, TERF2IP, GTF2B, MYOG, UBD, PLRG1, NR2F2, CAMK2A, UHRF2, MORF4L2, TTN, TCIM, TP73, DKC1, HYAL1, CDK20, ANAPC13, H2BC1, CAV2, CCNF, RPA2, FYRD1, KIF13A, RAE1, TGFA, MZT2A, RDX, SMC3, BABAM2, TUSC2, SIK1, ARPP19, PSMD4, FBXL15, PSMA6, PPP1R12B, PHB2, STAG1, ADAMTS1, KATNA1, SPRY2, ARL8B, SMARCC2, FBXO7, ARHGEF2, CDK14, EHMT2, IRF1, MIIP, RRS1, MCM7, RAD54B, PDS5B, SIX3, PDXP, RPA3, STRADB, WDR76, MEIOSIN, CENPE, SKA1, ZFYVE26, MCM3, NSFL1C, TUBG1, KIAA1614, CTDSPL, TOP2B, H2BC11, CENATAC, CEP131, KIFC2, SEPTIN1, KATNB1, CENPH, BTG2, GINS1, NUP42, PSMC6, CEP192, TAS2R13, GINS2, YEATS4, CCNJL, ATRIP, POLE2, CENPQ, IST1, HMMR, OPN1LW, PPP6C, H2BC26, CDC42, BBS4, HEPACAM, TMPRSS11A, C9orf78, HES1, KNSTRN, RMDN1, THOC5, MARF1, PIWIL4, UBR2, RBM14, DYNLT3, EPC1, ORC4, CDK11A, ZNF207, BANF1, RAB1A, RNF112, DYNLL1, ARF6, BLCAP, BCL2L11, PARD3, PSMC5, CDK2, MCM4, IL1B, PCM1, VPS72, INO80E, PES1, SSX2IP, POLR2A, MUS81, CEP295, CENPP, CSNK1E, PKP4, HOXA13, WDR6, FOXJ3, NLRP2B, NANOS2, MADD, CENPO, CEP250, BEX4, MEIS2, BOP1, PPP2R5A, RASA1, ID4, ZNF830, POM121, TUBB4A, ENSA, SIN3A, MARK4, NHERF1, AJUBA, NLRP5, DYNC1I1, TUBB4B, CENPV, AKAP8L, KAT14, ZC3HC1, HAUS7, RAB11A, NUP35, CTDSP1, SETD2, NIN, PPP1R15A, MYO19, CCNL1, BRSK1, EDN3, MTA3, ATF5, PHACTR4, SEPTIN4, AURKAIP1, TAOK2, URGCP, CNEP1R1, CEBPA, MED1, YEATS2, PTPA, RPL10L, NUDC, BRSK2, RASSF2, MIS18BP1, CACNB4, NUDT6, H3C1, CEP76, NSUN2, CCDC8, CCNH, MN1, EXOC8, RECQL5, DPF1, WEE2, CCNB2, UTP14C, MCTS1, CTC1, SEPTIN3, NUP214, NUP50, GINS4, WASL, CLASP2, PPP1CB, ALOX15B, TUBB, APEX1, RHNO1, CEP41, ZFP36L1, BOD1L2, SNX18, SEPTIN12, FAM32A, MAPK15, FMN2, RFC4, DOT1L, LBR, KLHL22, TPX2, SYCE3, TACC1, RRM2, EZR, RSF1, SUMO1, TERT, CEP44, PRDM9, GPR3, PRDM11, PPP1R12A, EXOC7, PBRM1, ARL8A, KCNA5, FLNA, PIM2, SPICE1, RPS27L, NCAPG2, PPP1R10, SHB, RTF2, MCPH1, RHEB, H2AZ2, MAP3K20, PSMA4, PRIM2, EFHC1, ANKRD17, TPPP, PSMB1, HUS1, AATF, NR3C1, DIRAS3, ADARB1, EML3, LYN, H2BC12L, STXBP4, CSAG1, GSPT1, MYBL2, BTG3, PCBP4, SUSD2, HOXD10, USP51, FANCM, DLGAP5, FBXW7, DTL, TIPIN, RPL23, NFIA, HAUS6, BRCA1, FOXG1, SHOC1, STAG2, MITD1, CEP72, SMARCA2, IL1A, SPTBN1, WDR12, TIMELESS, SEPTIN5, TUBB2A, CCNYL1, EGF, TUBAL3, PLAGL1, TP53INP1, DRG1, PDCD6IP, MAD2L1BP, OIP5, RUVBL2, FIGNL1, FKBP6, CEP63, KLHL13, BRD4, GMNC, TRIAP1, SPDYE2B, ING5, SYNE2, RASSF4, EDN1, POU4F1, SPDYE13, MRGPRX2, PKMYT1, NUP107, CIB1, CCNB1, SLFN11, NFIB, GSK3B, PSMC3, NRDE2, UBE2B, YWHAZ, ZFHX3, BID, UBE2C, USP29, CHEK2, PRKACA, INSC, TUBA3C, SUGT1, POT1, EZH2, ZBED3, CDC27, PIMREG, BRD8, PSMC3IP, ZNF318, MAPK7, SAXO6, MAP10, CEP68, ERCC3, CCPG1, GFI1B, TYMS, SMARCE1, MCIDAS, BRIP1, PCNT, USP9X, KIF2C, TEX19, SPDYE5, POLR2L, SPDYE3, KRT18, MAJIN, TUBB8, ARID1B, CUL4A, RNF212B, ACTL6A, EXOC5, CDKN2D, SYCP2, H2AJ, LMNA, BCL6, PIBF1, ING4, TICRR, TBX3, CHMP2A, RHOC, DPF3, DDX4, PIK3R4, POLR2K, MSH6, ZFP42, OR1A2, UXT, CCDC57, RBBP4, TFDP1, INTS13, CNTRL, DAXX, CHFR, FZD9, RASSF1, NUP210, ID2, CHMP6, CCSAP, CUL5, RACK1, POLA2, WDR5, RPRM, MNAT1, SETMAR, SENP2, POGZ, UBE2S, TERB1, RAN, NUDT15, CNTLN, CATSPERZ, CLOCK, MAU2, CENPA, USP37, MAPK14, TELO2, CENPT, DRD3, KIF3A, PLD6, DAB2IP, CCNP, PDE4DIP, RNF4, TNF, FASTKD4, DACT1, YWHAE, ZWINT, USP16, ASZ1, IGF2, SON, CHAF1B, PRKCE, PPM1A, JADE1, DAPK3, PSME2, CCND2, GRK5, PHIP, HBP1, FBXO43, FEN1, PRMT5, RAD17, KIF20A, H2AC7, ERCC2, DYNC1LI1, MCM10, TTLL12, TFAP4, BACH1, RPS3, DYRK3, ZMYND11, SPDYE2, HSPA1A, HHEX, STAMBP, CETN2, CCAR2, PTK6, RPA4, NSMCE2, TUBG2, OR2A4, L3MBTL1, CDC7, TADA2A, SSTR5, MAP9, TOM1L2, OPTN, PSMD12, METTL3, ACTL6B, UBE2E1, HSP90AB1, NCAPG, SMARCD2, PSMA5, CDKN1B, NUP188, FAM110A, PDCD2L, SDCCAG8
